Paper: PMC11839411
Gene lists read by software from the paper's tables and supplementary files (Rummagene). Names were converted to human gene symbols, whatever the organism studied; row order is not kept.

Column: fonc-15-1545086.nxml-Table_1-Glucose_metabolism
Genes (24): SDHA GATA6 ALDOB TKT PFKM PKM PRSS50 BSG MDH2 ZFP91 IDH3A LAMTOR5 PARP14 FBP1 GAPDH PGAM1 SDHB HK2 PGLS SDHC S100A11 HKDC1 LDHA G6PC1

Column: fonc-15-1545086.nxml-Table_2-Regulators
Genes (17): AKR1B1 ASPNAT METTL5 SLC22A5 NOP2 PDZK1IP1 UBR7 MFN1 HMGB1 CD36 ACE2 NOX4 SLC25A5 BSG PTEN LAMTOR5 RPLP2
